Source: Rummagene, which extracts columns of genes from supplementary tables. Genes are given as human symbols even where the study used another organism, and not in the table's order.

Genes (990): MMP3, SIRT2, MAB21L2, HSD3B7, NSD2, SIRT1, NCF1, MYDGF, CYP27B1, IL6, CER1, VPS35, IFIT1, ABCC6, PFN1, COMT, RMND1, HPGDS, POMC, HPSE, TRIP11, ERCC6, TPH1, CYP17A1, COASY, ARMC5, POLD1, PGLS, ASRGL1, GABPA, AKR1D1, PDE5A, C1QTNF3, HFE, DDIT3, IL12A, GPR42, FES, RNF19A, GOLGA6A, NFKB2, IL1A, SLC7A1, PKN3, WT1, TMCO1, SIRT3, ALB, MMEL1, SMS, ZNF143, TBL2, ZNF266, HBM, JAG1, DSPP, AIMP2, UBE2Z, PIK3CD, LGMN, NOTCH2, ATP12A, RPLP0, SP1, JUN, CTNNB1, EZH2, IFT43, FASN, TNF, ANTXR2, OGN, ALDH7A1, PRL, LGR4, ACAD8, INS, STRA6, FABP3, CD80, CLEC11A, JAK2, SFRP1, FGB, EIF3K, GTF2B, NAMPT, AKR1C4, GREM2, ALOX15, ZGLP1, RETN, MT1G, CASR, MSTN, SMAD6, NKRF, FOXO1, LGR6, MITF, HBB, GNRHR, CSF3, CALCA, NSD1, IRS2, USB1, LRP6, METTL3, RPL11, FGF21, MTOR, PTK2B, WDR1, PCNA, DGCR2, OSBPL1A, LEPR, SYT1, NOP10, RARG, TTR, FANCC, PLEKHO1, COL1A2, PPARGC1A, NR5A1, RPS5, NOD2, EPHA2, ABI1, TSC22D3, PROKR2, ACP5, PSMA2, IL27, ABCC9, SMAD3, H4C11, SOX4, NFE2L2, CNR2, PKM, HDAC4, INPP4B, LEP, FTCDNL1, GPNMB, ADIPOR1, CXCR6, RUNX2, MSC, WNT1, SOST, BDNF, PLIN2, SLPI, GPD2, SOX9, RELA, CTNND1, ICAM1, MAPK3, CTDP1, COL4A4, CBFB, CXCL12, TWNK, CTSB, ADRB2, GALNS, GRN, NOS3, THSD4, FYN, KCNH6, ATP4A, HSPB2, NHP2, SPI1, ANGPT1, KAT2A, MTNR1B, TNPO3, GFI1, MOK, LPAR2, PIK3CA, DNM3, MMP17, BCAR1, SPIB, BRCC3, AGER, CYP11B1, AMFR, SPRY4, TCF7L2, CYP11A1, MLPH, VEGFA, CDH1, GALNT3, LAMB3, SRC, CYP19A1, ST3GAL4, SERPINE1, RSPO1, ABCB1, VPS13B, SOD2, LRPPRC, ARCN1, CRX, ZDHHC13, OXCT1, RARRES2, EFEMP2, ASAH1, ATP7B, DUSP6, H4C9, GRAP2, HLA-B, ANKH, SVIL, SEMA6A, PYCR1, RSU1, SRY, IFT122, FKBP10, CYP27A1, MAPK8, CSE1L, DOCK5, PRKACA, FABP4, JAK1, SBDS, CCL2, H4C15, TRAF3, SNCA, HLA-DQB1, PEX12, PRKCD, PTHLH, MAPK14, WNT5A, LOX, MECP2, MST1, DAAM2, IRF5, SLC2A1, TP53, DPP4, ENO1, CSF2, MAP9, TUBB3, PPARA, TPM4, MAP3K1, KREMEN2, PCSK7, GSTK1, MT-ATP6, NUP62, COL1A1, IL33, CCR2, PTPRF, ALOX12, WNK4, WDR11, PLEK, FGF23, WDR19, ATG7, AHSG, FLII, GK, SQSTM1, HIVEP3, UBE2K, CTHRC1, AGRP, GPR39, CDH23, ENPP1, BRS3, MGLL, XXYLT1, CASP3, NTS, CRHR1, H4C2, CRBN, GPLD1, GDF2, ALDH1A1, FOXO3, B3GAT3, H4C12, IRS1, RAP1A, ESR2, DPEP1, NDUFAB1, CAMKK2, SEC14L2, KHDRBS1, INSL3, TESMIN, SMUG1, TGM2, NSMF, MALT1, DOT1L, PIP5K1B, CSF1, KDM6B, TET2, MGME1, GLS, SMURF1, PTH1R, HMOX1, SMARCA1, CCDC170, CYP24A1, TWIST1, PYY, APEX1, TNFRSF1A, SLC12A3, AEBP1, WRN, GNE, SUFU, TRIO, VKORC1, TRPS1, RUNX3, SLC41A1, GSTP1, IGF2, KCNJ8, CA2, RORA, SMPD1, DKK1, CALCR, FLCN, ITGB2, CDK1, OXA1L, GPATCH1, LCT, TNFRSF11A, SH3PXD2B, TXNRD1, TMEM64, RXFP2, CTH, CPE, POLG, FDPS, MST1R, HIF1A, U2AF1, GPER1, TRPV1, HIRA, CHAD, FOXA1, GSR, CLC, TOB1, TUG1, SOD1, TONSL, SEPTIN4, PRLR, ANPEP, SPRY1, PSMA5, ESRRA, NAT10, SEMA3A, HSD17B2, ADCY10, NHERF1, SPTBN1, IRAK3, RECQL4, MRPL49, SMAD2, IL3, TSPAN5, SRM, CREB1, CALM1, MAS1, STING1, H4C13, TET1, POSTN, CILK1, WNT5B, SLC51A, CASP1, APLN, WWTR1, SET, MARCHF11, COL7A1, AMD1, MYOG, ADAMTS2, HMGA2, PMM2, RRM2B, PARK7, ADCY6, PLS3, WNK1, SLC7A7, PLOD2, ADRA2B, DDR2, PLG, IFNB1, DLX5, JUNB, H4C5, HJV, CYP2B6, PIK3CB, ATG5, PARN, IL12RB1, BMP3, NFKBIA, IL34, BGN, CLIP2, FZD4, VPS53, ZFPM2, AHR, PRDM2, BMP1, HDAC1, PRMT1, CCN6, HPGD, PHGDH, MAP2K7, CAV3, VCAM1, AGPAT2, CYP1B1, ELN, P4HB, RCBTB1, PRDX3, RABGEF1, EPHB2, MRGPRX4, ANXA1, GCG, NPNT, AKR1B1, IFNGR1, NNAT, SAA1, CAT, CLCN7, PTX3, DDOST, TNFRSF11B, MACF1, MEN1, ID4, IREB2, HSPB1, SALL4, SLC11A2, CCK, ZMPSTE24, POLG2, PIR, ETFA, PDIK1L, PROP1, BRCA1, IFRD1, SNX10, HMGCR, DBP, CAVIN1, LTA, HSD11B1, SLC26A2, PCCB, ADM, BMP4, G6PC1, TPI1, CTSK, PTPN11, PLOD1, SOAT1, RAN, GTF2H1, SIRT6, ASIC2, SMAD9, THY1, GTF2IRD1, PUM1, COL9A3, NOX4, TIMP1, TTK, DEPTOR, LAMC2, CPT1A, SIGLEC15, MAFB, XYLT2, HP, GHR, PCCA, PLIN4, REN, PLXNA2, COMP, GLB1, RICTOR, ZNF469, PAEP, MAPK7, HSD17B4, AKT1, DCAF6, P2RX7, MYC, RAB7B, TCF7, ACTG1, ANXA2, HSD17B1, STOM, CD44, SMAD7, GNRH1, LAMA3, DMD, BMP7, MGP, KISS1, TBC1D8, GALT, CCL11, ITGAV, RPGR, SMURF2, ZNF410, LPAR3, PLK3, GSTM3, PDE11A, ANGPTL2, KDM5A, LETM1, EIF2AK3, CRY2, SQOR, HSPG2, ATP7A, SAMD4A, CRK, CTC1, ALPP, DLL3, CIT, SOX6, FOS, NTRK1, CIITA, AHSA1, SALL1, AGT, BMP15, GAPDH, S1PR2, PNP, IFIT2, IL6R, WRAP53, ACR, RBP4, LIMK1, CRP, IGF1, CLCN5, KISS1R, CBS, POF1B, OSCAR, PDLIM4, SLC34A1, HSP90AA1, IDH2, IL20, RTEL1, FTO, ACTB, AR, WWP1, IFITM5, SATB2, DCAF13, H4C4, SGMS2, CXCL8, CST3, BICD2, TM7SF2, CSF1R, MARK3, KIT, SPARC, MMP1, MRGPRX1, LBP, TFRC, AKR1A1, WIF1, PTN, EXT1, MUC16, ADIPOQ, MTHFR, MLXIPL, GPBAR1, BCHE, LMNA, TIPE2, SLC25A4, ATIC, ATRNL1, GPRC6A, H4C8, DRAM1, S100P, AMH, HLA-DQA1, IL10, ZNF384, IL17A, TINF2, TRAF4, ATP6V1H, PPARG, PPBP, CCR5, GTF2I, MCF2L, IL6ST, NR1I2, ZNF423, IL17B, SMAD4, FSHR, BCL2, DBH, VCL, S100A12, HNF1A, CXXC5, CCL27, WNT3A, CD38, NGLY1, FLT3, KDM7A, TERT, KDM4B, STAT3, PERCC1, RAB31, CHST3, HGF, CLCF1, TNFSF15, BANF1, GLO1, IGFBP5, NDUFAF1, ATXN1, BRD2, BSCL2, GOLM1, PIEZO1, NLRP3, ITGB1, KDM4A, GC, THSD7A, ZBTB40, ACKR3, LRP5, LRRK1, TMEM165, SELENOP, ADCY5, STK24, STAT1, USP8, PTMA, BAX, IRF2, SETD2, SLC25A19, COL11A1, NR4A1, H4C1, MEPE, PIGT, ARSA, BAZ1B, CLU, SHBG, CXXC1, EDNRA, PRKAB1, SMAD5, TNFRSF1B, BMPR1B, H4C6, FGF13, SEM1, HLA-A, MCM6, PRKAA1, NOX1, TLN1, FGFR1, TAC3, GPR35, IGSF23, MIER1, AKAP11, GDF11, NOG, VANGL1, GPX1, PIK3CG, TERF2IP, LTB4R, HDAC5, SSTR4, MECOM, S100A4, TGFBR1, NFKB1, RUNX1T1, WNT16, BGLAP, ABO, DCDC2, WDR35, FGF2, AIP, FOSB, TRPV4, BACH1, RFC2, BEST1, SETD7, MMP2, ACE2, GPR151, PHF20, C1QTNF4, ATP6V1G1, GSTM1, DNASE1L3, FNDC1, NPY, GSTT1, TACR3, HNRNPL, PAH, SLC25A20, KL, CDK9, IFT52, CAP1, KAT2B, PDIA2, FGF8, MUC1, RPL31, H4C3, ANGPTL4, DMRT3, HAMP, HSPD1, CYBB, TAC1, IFIH1, LRP4, MMP14, EGFR, SLC22A11, RPL29, STARD3, NR0B1, WLS, NRIP1, KLF10, IL32, RAB3GAP1, OSTM1, CYP1A1, BMP2, SULT2A1, USE1, GPR55, KAT8, NELFA, FBLN5, BHLHE40, DUSP14, BMI1, IL37, KDM1A, ZBTB20, QPCT, SMAD1, GATA4, ELAVL2, ANGPTL7, TLR4, CEACAM1, VDR, PTGER4, GGCX, ACHE, DOK6, MAPK1, TGFB1, APOE, PTEN, IFNG, OR2AG1, F2R, DICER1, ESR1, HSD3B2, PSAT1, LIFR, PTCH1, PRDM5, PROK2, TCF4, IGF1R, CLOCK, SYN2, TGFB3, GBP1, CYP3A4, HDAC3, PRKAA2, LRP1, RAPGEF5, PLXNA3, ARHGEF3, DNER, ARTN, IL15, MBL2, TNFSF11, WWOX, DKC1, COMMD3-BMI1, POR, UGT2B17, SERPINA1, PTH, BMP2K, GPAA1, IL1B, TAT, CDC73, MMP9, CA8, METTL21C, TRAF6, TIMP2, FGF17, F10, NELL1, DCTN4, HSD11B2, ROR2, CANT1, SLIT3, GORAB, POLDIP2, FGA, TMEM135, IL17D, IL1RN, FRZB, NIPA2, AGBL2, SFRP4, GPC6, MMP13, SLCO6A1, H4C14, CX3CL1, IDUA, VAMP7, ITGA1, PDE8B, POU2AF1, ADRA1D, TUBA1B, GLP1R, ALDH2, CYB5A, B3GALT6, EHMT1, PADI1, LTF, CXCR4, ADRA1A, RSPO3, CST5, SLCO2A1, CRTAP, CDX2, GJA4, CA10, CAV1, PON1, PRKAR1A, HAP1, GORASP1, ALPL, HPRT1, DECR1, HS6ST1, CHD7, CTSZ, TNFSF13B, NFATC1, ANOS1, GSN, FASLG, SLC12A1, GH1, ACE, PRDM6, CX3CR1, JUND, OXER1, TRIM16, SPP1, MRGPRX3, PLEKHA1, GGPS1, GNAS, CD40, CCT2, SLC37A4, PTRH1, CCL20, HSPB3, PDLIM3, NR3C1
Column: 41598_2025_7294_MOESM1_ESM.xlsx-Sheet2-Unnamed_2

Paper: PMC12339693
